Gene lists read by software from the paper's tables and supplementary files (Rummagene). Names were converted to human gene symbols, whatever the organism studied; row order is not kept.

Genes (6): NPPB, KDM4A, GAPDH, KDM4C, NPPA, KDM6A
Column: fgene-09-00014.nxml--Primer
Caption: Table **2**  Primers used in RT-PCRJMJD2ABNPANPβ-MHCJMJD2CUTXGAPDH

Paper: PMC5811633
